Paper: PMC13748177
Source: Rummagene, which extracts columns of genes from supplementary tables. Genes are given as human symbols even where the study used another organism, and not in the table's order.

Column: 13402_2026_1265_MOESM4_ESM.xlsx-Sheet1-Unnamed_1; 13402_2026_1265_MOESM4_ESM.xlsx-Sheet1-Unnamed_4; 13402_2026_1265_MOESM4_ESM.xlsx-Sheet1-Unnamed_8; 13402_2026_1265_MOESM4_ESM.xlsx-Sheet1-Unnamed_11; 13402_2026_1265_MOESM4_ESM.xlsx-Sheet1-Unnamed_14; and 1 more
Genes (107): CYP2C9 FABP4 SLC16A3 SERPINE1 GSTA1 GSK3A CDC42 PLA2G2A CACNA1D RPS6KB2 NGFR CTSV PTPRC PRKCB SLC6A3 MMP12 MGLL AKR1C3 HNF4A APEX1 FYN AHR KDM4C AKR1C1 PPARG RARB KLF5 MGMT CYP2C19 CTSG KDM4A CTSB LIG1 PTPN1 STAT1 MTAP ACE MCL1 PPARA FEN1 AGER APOBEC3G CA12 PTPRA KDM5C MBD2 DNMT1 PRKACA PYGL TTR HDAC5 KDM3A RELA PIM1 RARA TLR9 SERPINH1 FTO MMP9 ABCB1 PRKCE HMGB1 EPHX1 PTGS1 PRMT5 CA2 ERCC5 MIF CES1 NFE2L2 LOXL2 PTPRG WDR77 CAPNS1 NR2F2 KDM6B NUDT1 DUSP16 CASP9 ALKBH1 UCHL1 PYCARD SOAT1 ABCG2 CTSL PTGES ESRRB MAPK8 AKR1C2 MBD4 MECP2 SIRT6 CACNA1H RORA NCOA1 CYP1A2 LCK ABCC8 ALOX15 CA9 CDC25B PTK2 S1PR2 PTGS2 PYGM FOLH1 NR4A1
